Gene lists read by software from the paper's tables and supplementary files (Rummagene). Names were converted to human gene symbols, whatever the organism studied; row order is not kept.

Genes (730): ABI1 ABTB1 ACACB ACBD5 ACER3 ACLY ACTR2 ADD1 ADGRE5 ADGRG6 ADH6 AGA AGRN AIRE AK7 AKAP10 ALDH1L1 ALDH5A1 ALG6 AMT ANAPC10 ANKRD11 ANKRD27 ANKS1A ANO1 ANO2 ANTXR2 ANXA10 ANXA5 ANXA9 APBB1IP APC APLP2 APPBP2 APPL2 AREG ARFGEF1 ARFGEF2 ARMC10 ARPC5 ASH1L ATAD2B ATF2 ATG4A ATP11B ATP12A ATP2B3 ATP5MC2 ATP5MC3 ATP5ME ATP5PO ATP6AP2 ATP6V1C1 ATP8B2 ATRX AVL9 B3GALT1 B4GALT1 BAZ1A BIN1 BLNK BLTP1 BMP2K BOLA2 BORCS6 C12orf43 C19orf53 C5orf22 CA12 CACNA1I CALML4 CAMSAP3 CAND2 CAPZA2 CARD10 CARHSP1 CARS1 CASR CATSPERZ CAV2 CAVIN1 CCDC117 CCDC6 CCDC88A CCHCR1 CCNC CCNT2 CCSER2 CD180 CD200 CD22 CD3D CDC123 CDC14A CDC14B CDC27 CDC34 CDKN1B CEP164 CEP57 CES3 CGAS CHCHD5 CHSY1 CLASP2 CLASRP CLCN6 CLCN7 CLDND1 CLEC1B CLSTN1 CNFN CNOT2 CNOT9 CNPPD1 CNR1 CNTNAP4 COL28A1 COMMD3 COPG1 COQ8B CORT COX11 COX8A CPA3 CRABP1 CREB1 CREBBP CREBL2 CRELD2 CRISP2 CSF1 CSK CSNK1A1 CTAG2 CYP3A43 DARS1 DCAF1 DCT DCTN6 DDX3X DEFB108B DELE1 DIXDC1 DKK3 DLST DLX6 DMTF1 DMWD DNAJB9 DNAJC14 DPF2 DPP4 DSG4 DSP DTYMK DUSP5 DYNLT3 EBP EDDM3A EDEM2 EEF1D EFCAB14 EHF EHMT2 EIF1B EIF2S2 EIF3B EIF4B EIF4E2 EIF5 ELAC2 ELAVL1 ELAVL2 ELOA EME2 EML1 EPB41 EPG5 EPHX1 EPS8L2 ERH ESAM ETFDH EVX1 EXTL3 FAAP100 FADS3 FAM13A FAM149B1 FAM170B FAM53C FAS FAU FBXO17 FBXO33 FBXW2 FETUB FGD4 FLT3LG FMR1 FOXC1 FRAS1 FRAT1 FRK FRMD4A FXYD5 G0S2 G6PC2 GABRB1 GABRQ GALM GAPVD1 GATD3 GCKR GDI2 GFAP GFI1B GFRA3 GGA2 GID4 GLIPR2 GLOD4 GLRB GLTP GLUD1 GLUD2 GNAS GNG4 GNL2 GNPAT GPATCH2 GPR132 GPR22 GPR37L1 GRAPL GRK4 GSK3B GTF2H5 GTPBP4 GULP1 H4C3 HADHB HBB HBD HBEGF HBM HCCS HDGFL3 HDLBP HEATR3 HEMGN HEPACAM2 HERC2 HINT1 HIPK3 HLA-DPA1 HLCS HNF4A HNRNPH3 HSDL2 HSPE1 HTRA4 HTT IDH3A IDUA IFFO1 IGFBP1 IL10RA IL12RB1 IL15 IL20RA IL21R IRAK3 IRF2BPL IRF4 IRX3 ISG20 ITGA4 ITGAL JCAD JMJD6 JRK KAT2B KCNE3 KCNH6 KCNK7 KCTD9 KIAA0513 KIF22 KIZ KLF10 KLHDC10 KLK6 KMT2A KPNA1 KRAS LALBA LEF1 LGALSL LHCGR LIN7C LITAF LMBR1 LMCD1 LRIG2 LRRC19 LRRC25 LRRC8B LSM14A LSM3 LSM5 LSM7 LTF LY6H LY75 LYZ LZTFL1 MADD MAF MAN2A2 MAP7 MARF1 MARK2 MAT2A MBNL3 MCF2 MDM4 MDP1 MERTK MESD METAP2 MIA3 MICAL1 MIOS MITD1 MKRN1 MMP16 MOCS2 MON1B MORC3 MPP7 MROH2B MRPL23 MRPL36 MRPL43 MRPL44 MRPL58 MRPS22 MRPS33 MS4A3 MS4A6A MSH3 MTDH MTPN MTRR MTURN MXI1 MXRA7 MYBL2 MYDGF MYH11 MYOCD NADK NAE1 NCOA1 NCOA4 NCOA6 NDEL1 NDRG3 NDUFA1 NDUFAF7 NDUFB7 NDUFS3 NDUFS4 NDUFS5 NEDD9 NEK9 NEMF NFAT5 NFIB NFYC NGDN NID2 NINJ1 NIPBL NME1 NMT1 NPM1 NR5A2 NR6A1 NRAS NSD1 NSG1 NSMCE4A NUAK2 NUDC NUDT2 NUMB NUP88 OBSL1 OCRL ODF2L OGFOD3 OPRD1 OR2C3 OSBPL2 P2RY1 P2RY14 PAK2 PAN2 PANK3 PARK7 PARP3 PATE1 PAXBP1 PBDC1 PBXIP1 PCBP2 PCCB PCGF2 PCM1 PCSK2 PCTP PDCD1 PEF1 PELO PEX13 PFKP PHC2 PHKA1 PHLPP2 PIBF1 PIK3CA PIM1 PIP4K2A PKIG PKN2 PLEKHA4 PLGRKT PLIN3 PLPBP PLPP5 POLI POLK POLR3GL POU5F1B PPAT PPIP5K2 PPP1R7 PPP2R1B PPP2R3A PPP3R1 PPP6R2 PRDX1 PRICKLE4 PRKCA PRKDC PRLR PROSER1 PRR12 PSMB1 PSMB7 PSMC2 PSMC5 PSMD5 PTBP3 PTEN PTGFR PTK2 PTPN11 PTPRA PVR PWWP2B PYM1 PYROXD1 QSER1 RAB11FIP2 RAB30 RAB35 RAB3C RAD23A RANBP2 RAPGEF6 RARS1 RARS2 RASSF2 RAX RBBP4 RBBP6 RBMX2 RBPMS2 RC3H1 RCSD1 REPS1 RER1 RHOA RIOK3 RLIM RNF123 RNF40 ROMO1 RPF2 RPL11 RPL14 RPL24 RPL26 RPL27 RPL30 RPL35 RPL36AL RPL4 RPL6 RPLP1 RPN1 RPS10 RPS14 RPS17 RPS20 RPS21 RPS25 RPS27 RPS27A RPS29 RPS6KA3 RPS6KA6 RRP7A RSPH14 RSRP1 RTF1 RYK SAG SAP130 SARNP SBF2 SCAMP4 SCNN1A SCRIB SDHD SEC14L1 SEC24B SEC62 SEL1L3 SERPINA3 SERPINB6 SERPINB9 SERTAD2 SETX SFPQ SFTPB SGK1 SHMT2 SHOC2 SIK3 SIN3A SKAP2 SKIC3 SLC15A2 SLC16A1 SLC17A1 SLC18A2 SLC22A25 SLC25A14 SLC25A36 SLC25A39 SLC4A1AP SLC52A1 SLC6A2 SLC75A1 SLC7A1 SLC8A3 SLCO4A1 SMARCA2 SMARCD2 SMCHD1 SMG8 SMIM19 SMIM7 SMN1 SNAPC3 SNAPC4 SNF8 SNRNP40 SNRPA1 SNRPB2 SNRPD2 SOCS2 SOD1 SOS1 SOX5 SPAG5 SPAM1 SPATA1 SPATA6 SPCS1 SPDL1 SPEM1 SPI1 SPTAN1 SPX SRSF10 SRSF8 SS18L2 SSBP2 SSH1 SSH3 SSR4 SSTR1 SSX2B ST13 STAP1 STAT2 STAT3 STAT5B STAT6 STRBP STT3A STX11 STX18 STX1A STX2 SUDS3 SUSD6 SYCP1 SYF2 SYNJ1 TAB2 TAC1 TAF7 TAGLN2 TBC1D9 TBCB TBKBP1 TCAIM TCEAL8 TCF4 TCN1 TES TET3 TEX30 TFPI TFRC TGFA TGFBR2 TGM2 THEMIS2 THOC6 THSD4 THUMPD1 TIMM13 TIMM8A TLE1 TMED9 TMEM176A TMEM184B TMEM192 TMEM223 TMEM248 TMEM256 TMEM40 TMEM62 TMOD2 TMOD3 TNFAIP8 TNFRSF4 TNIP2 TOLLIP TOMM22 TOMM7 TOP2B TOR1AIP1 TOR1AIP2 TP53 TPD52 TRADD TRAPPC2L TRAPPC4 TREML2 TRIM44 TRIO TRIOBP TRMT11 TRMT1L TRPC7 TRPV2 TSC1 TSG101 TSHB TTC17 TTC31 TTPAL TUBA1A UBAC1 UBE2H UBE2N UBE3A UBE4A UBN1 UBR5 UGGT2 UPF3B UQCC2 UQCRH UQCRHL USP10 USP38 USP48 USP53 VDAC1 VPS13D VPS29 VWF WHR1 WNK1 WNT4 XPO7 YBX3 YPEL3 YY1 ZDHHC24 ZFAND4 ZFP36L1 ZHX2 ZNF268 ZNF385C ZNF385D ZNF629 ZNF644 ZNF771 ZNF814
Column: 44342_2024_4_MOESM4_ESM.xlsx-Table_S3-MS

Genes (515): ABCB1 ABHD15 ACADVL ACOT9 ACOX1 ACSL1 ADGRG1 ADGRL1 ADRB2 AGAP1 AGPAT3 AHSP AKR1C3 AKR1C4 AKT1 ALOX5AP AMOT APOBEC3B AQP3 ARHGAP24 ARHGAP35 ARID1B ARK2C ARL4C ARMC2 ARSB ASGR2 ATL3 ATP2B4 ATP8A2 AUTS2 B3GAT1 BATF2 BCOR BMP6 BNC2 BNIP2 BRD10 BRD3 BST2 BTBD2 C1orf21 C3AR1 C4orf33 C9orf72 CACNA1B CACNA2D2 CAMK2N1 CARNS1 CCDC50 CCND1 CCR3 CD14 CD163 CD1C CD2 CD24 CD244 CD38 CD79B CD84 CDA CDC42EP4 CDH23 CDK6 CDSN CEACAM1 CEACAM4 CERK CHEK1 CHML CHRNA9 CIRBP CKAP4 CLDND2 CLEC4E CLIC3 CLIC5 CLMN CMPK2 CMTR1 CNTNAP1 COLGALT2 COLQ COX6A2 CREG1 CREM CSF2 CSF3R CUL3 CUX1 CXCL10 CXCR2 CXCR5 CYB561D1 CYP4F22 CYTIP DBNDD1 DCANP1 DCLRE1C DDAH2 DDX60 DDX60L DERL1 DHRS3 DHRS9 DHX58 DPM3 DRAP1 DTHD1 DYNLT1 E2F6 E2F7 EAF2 EFCAB13 EIF3L ELANE ELL2 ENPP3 ENTREP3 EOMES EPHX4 EPSTI1 ERBB2 ERG28 ERLEC1 ERLIN1 ERP44 EVA1C EVI2B EXO5 F3 FAR2 FBXL5 FBXO32 FBXO5 FBXO6 FCER1A FCGR1A FCHO2 FCN1 FCRL6 FDFT1 FGFBP2 FPR1 FUT4 FYN GAB1 GALNT11 GALNT2 GATAD2A GBP1 GK5 GNA15 GNG7 GNS GPM6A GPR183 GPR32 GPR68 GRB2 GRN H1-0 H4C8 HADH HCN4 HDC HELZ2 HENMT1 HERC5 HERC6 HES4 HEYL HGD HIVEP2 HMGCS1 HNRNPLL HOPX HPN HYCC1 IFI16 IFI27 IFI27L1 IFI27L2 IFI35 IFI6 IFIH1 IFIT1 IFIT2 IFIT5 IFITM1 IFITM3 IFNGR2 IL18RAP IL1RN IL4 IL5RA IL6ST ING1 IRF9 ITM2B ITPRIPL1 JAK2 JCHAIN JMJD7-PLA2G4B KIF13A KIR2DL1 KIR2DS1 KIR2DS3 KIR2DS5 KIR3DL1 KIR3DL2 KIR3DL3 KLHL22 KLRC3 KLRD1 KLRG1 KNL1 KRT6B LAMP3 LAP3 LFNG LGALS14 LGALS3BP LGALS9 LGR6 LINGO2 LMO2 LPA LPGAT1 LPIN3 LRRC26 LRRC37A LTB4R2 LTBP3 LYPD2 MACROH2A1 MAD2L1BP MAN1A2 MAPK9 MARCKS MBP MEF2D MFSD12 MGST1 MID2 MIF MIX23 MLIP MMP23B MOV10 MOXD1 MPEG1 MRPL10 MRPL4 MRRF MS4A2 MT1A MT2A MTFR1 MTMR3 MUC5B MX1 MX2 MYD88 MYO6 NAPG NBN NCALD NCAM1 NCOA7 NCR1 NDFIP2 NEXMIF NIBAN3 NKIRAS2 NLRC3 NMUR1 NOP10 NPC1 NSFL1C NT5C NT5C1A NUAK1 NUFIP2 NXPE3 OAS2 OAS3 OASL OLFML2A OSBPL5 OTOF PABPC4 PAFAH2 PALLD PALMD PAM PARP12 PARP14 PARP8 PARP9 PATL1 PATZ1 PDE8B PDGFD PDK3 PDZD4 PER1 PHF1 PHF11 PHF19 PI4KA PID1 PIP4P2 PKM PLA2G15 PLBD1 PLEKHA1 PLEKHF1 PLSCR1 PMEPA1 PMP22 PNRC2 POLA2 POLR2D PPIB PPM1L PPP1R13B PPP2R2B PRDX4 PRF1 PRG3 PRKCB PRKCE PRKCSH PROX1 PRR5L PRSS23 PRUNE1 PSMB8 PSME1 PTCH1 PTGDR PTGDR2 PTMS PTPN18 PTPN6 PTPRJ PTTG1 PYHIN1 PYROXD2 RAB11FIP5 RAB5IF RAB7B RABL2B RESF1 RGP1 RGS13 RGS19 RHOBTB3 RIGI RIPOR2 RMI1 RNASE1 RNASE4 RNASE6 RNF125 RNF13 RNF213 RPGRIP1L RPL15 RPL35A RPL36 RPS28 RRM2 RSAD2 RTP4 RUVBL1 S1PR5 SAMD3 SAMD9 SAMD9L SAR1B SCARB2 SCO2 SCRT1 SELL SEMA4D SERAC1 SERPING1 SETMAR SFTPD SGPP2 SGSM2 SH2D1B SH3BGRL3 SH3GLB1 SHLD1 SLC1A7 SLC25A51 SLC26A6 SLC2A5 SLC35F6 SLC43A2 SLC43A3 SLC44A1 SLC4A4 SLC9A7 SLITRK2 SMAGP SMG7 SMPD4 SNN SNTB1 SNTB2 SORD SORT1 SPATS2L SPCS3 SPIB SPIRE2 SPON2 SPOP SPTLC2 SRBD1 SRGAP2 SRRM2 SRRT SRSF4 SSMEM1 ST14 ST6GALNAC1 STARD8 STIP1 STMN3 STN1 STT3B SUMF1 SYTL2 SYTL3 TANK TAP1 TARP TCF3 TCN2 TCTN1 TDRD7 TEF TENT5A TFDP2 TFE3 TGFBR3 TKTL1 TLR10 TMEM121 TMEM181 TMEM273 TNFRSF21 TNFSF13B TNFSF9 TNRC6C TOGARAM2 TOMM40 TOP1MT TOR1B TP53I13 TRAF3IP2 TRAFD1 TRAM1 TRIM21 TRIM22 TRIM38 TRIP6 TRMT10C TRPT1 TSEN54 TSN TSPOAP1 TTC16 TTC38 TXNDC15 TYMP TYMS UAP1L1 UBA52 UBE2L6 UCP3 UHRF1 UNC5B USP18 UTP4 VEGFA WASF1 WDFY4 WDR73 XAF1 YPEL1 ZBP1 ZBTB16 ZBTB42 ZC3HAV1 ZCWPW1 ZDHHC11 ZDHHC14 ZDHHC4 ZMAT3 ZNF329 ZNF35 ZNF365 ZNF395 ZNF559 ZNF747 ZNF831 ZNFX1 ZSCAN18
Column: 44342_2024_4_MOESM4_ESM.xlsx-Table_S3-SLE

Genes (414): AAMP ABT1 ACAA1 ACAP1 ACAP2 ACSBG1 ACTN1 ACTR5 ADGRG3 ADM AIM2 AK6 AKAP17A AKNA ALOX12 ALPL ANAPC16 ANKMY2 APH1B APMAP APP AQP12B AQP9 ARAP1 ARFGAP1 ARHGAP4 ARHGAP45 ARPC5L ARRB2 ASMTL ATM ATP2A3 ATP7B BASP1 BEX3 BLCAP BMPR1A BMS1 BMX BST1 BUB3 C1orf174 C5AR1 CA5B CACNA1E CALD1 CARD6 CASK CAVIN2 CCDC93 CCL3 CCL3L1 CCL4L1 CCNL2 CD177 CD274 CD28 CD3E CD4 CD63 CD93 CDK2AP2 CDK5RAP1 CHKA CLU CNOT3 COASY CORO1C CR1L CTC1 CTSA CXCL1 CXCL5 CYP1B1 CYSTM1 CZIB DACH1 DBI DCAF8 DDX1 DDX39A DENND2D DENND5A DET1 DGAT1 DHRS13 DHX16 DIP2B DMAC2L DNAJB6 DNAJC5 DSC2 DUSP16 DUSP3 DYNLRB1 DYSF ECI2 EDARADD EEIG1 EGR2 EGR3 EHBP1L1 EHD1 EIF4G1 EIF5A ELK3 EMILIN2 ERI1 F13A1 FAM133B FAM156A FAM156B FAM217B FBXO38 FES FGD3 FHIP2A FKBP3 FLII FLOT1 FRG1 FTL FUBP1 FURIN GADD45A GALNT14 GATA3 GDE1 GFUS GLA GNG5 GNGT2 GOLGA8N GPAT3 GPATCH8 GPR141 GPR15 GPR84 GPX1 GRAMD1A GRAMD1C GRB10 GUCY1B1 GYG1 GZMK H2AC6 H2BC12 H2BC12L H2BC9 H6PD HCAR3 HDAC4 HDGF HIGD1A HLTF HNRNPA1 HNRNPU HPSE IER2 IFFO2 IFNAR2 IGF2BP2 IL1R1 ILKAP IMPDH1 INO80D INPPL1 INTS3 IQSEC1 ITGAM ITGB3 ITGB5 JADE2 KAT6B KBTBD2 KCMF1 KLC1 KLHL2 KLHL21 KLHL6 KREMEN1 KRI1 KRR1 LAMTOR1 LAPTM5 LASP1 LCLAT1 LCN2 LEPROTL1 LIMK1 LIMK2 LMNB1 LUC7L LY6G5C LY9 LYPLA1 LYRM2 MAEA MAFG MAP3K20 MAP3K7CL MAPK14 MBOAT2 MCTP1 MCUR1 MED1 MEIS1 MEPCE MFAP3L MGAM2 MGAT4A MIEN1 MIIP MLH3 MMP9 MPHOSPH6 MPL MPP1 MPZL1 MRPL19 MRPL48 MRPL9 MSRB1 MTMR10 MTO1 MVP MYC MYH9 MYL9 MYO9B NACA NADSYN1 NARF NARS1 NCK2 NCR3LG1 NDUFAF4 NELFCD NELL2 NFATC2IP NFATC3 NFX1 NGLY1 NIN NISCH NLRC4 NLRC5 NOMO3 NPAT NPTN NQO2 NRG1 NRGN NUCB1 OSBPL3 PASK PBX1 PCNX2 PCYT1B PDCD10 PDGFC PDLIM1 PF4 PF4V1 PGRMC1 PHLDA1 PHYKPL PINK1 PLAUR PLCG1 PNKP PNN PNPLA2 POFUT2 PPBP PPP1R21 PPP2R5A PRCP PRDM1 PRKAR2A PRKAR2B PROS1 PSENEN PSTPIP2 PTCD3 PTPN12 PWP1 PYGL QKI RAB11A RAB1B RAB31 RAB32 RAB40C RAMAC RAP1A RASGRP2 RASSF1 RBCK1 RBM25 RBM5 RCBTB2 RFX1 RGS10 RHOT1 RNF11 RNF114 ROPN1L RPL21 RPS6KA1 RTN2 RUFY1 RXRA SARAF SAT1 SCNM1 SDC2 SEC24C SELENOO SELENOW SEMA4A SERPINB2 SF3B1 SH2D3C SHKBP1 SIDT1 SIGLEC9 SIRPA SIRPD SKIC2 SLC20A1 SLC22A4 SLC26A8 SLC2A3 SLC33A1 SLC37A3 SLC38A1 SLC40A1 SLC71A2 SLC8B1 SLC9A8 SLTM SMARCD3 SNAP23 SNRPC SNU13 SNX3 SOCS3 SPARC SPTB SREBF1 SSBP1 ST3GAL2 ST3GAL4 ST6GAL1 STAT5A STK11IP STOM STX8 SUPT7L SYNE1 TAOK3 TBC1D10C TBXA2R TCF7 TDRD9 TESPA1 TFB2M THADA THBS1 THOC5 TKT TM2D1 TMEM140 TMEM14B TMEM167B TMEM259 TMEM35B TPM4 TRABD TRAF5 TREM1 TRPC4AP TSPO TTC39C TTC9 TUT4 U2SURP UBE2B UIMC1 UPF1 UQCRB UTP25 VAV1 VCP VPS39 VPS8 VWA8 WBP2 WDR1 WDR37 XK XRN2 ZAP70 ZBTB17 ZBTB49 ZNF185 ZNF2 ZNF226 ZNF341 ZNF398 ZNF585A ZNF839 ZNHIT3
Column: 44342_2024_4_MOESM4_ESM.xlsx-Table_S3-CD

Genes (470): ABCA2 ABHD3 ABLIM2 ACAP3 ACTL6A ACTN4 ADCYAP1 ADD2 AFF4 AFG3L2 AGER AGPAT1 AHDC1 AHNAK AKIRIN2 ALAS2 ALDH16A1 AP2A2 AQP10 AQP2 AQR ARFIP1 ARHGDIA ARHGEF11 ARID2 ARID5B ARIH1 ARL5B ARL8B ARRB1 ASIC1 ATAD2 ATG12 ATP11A ATP6V1A AVPR1B AZI2 BAHCC1 BAIAP2 BBS2 BCL2L11 BCL2L13 BDH1 BIVM BRK1 C19orf18 C1orf116 C2orf68 C5orf24 C8orf58 CACNB2 CAPN1 CARMIL3 CASP10 CBX6 CCDC125 CCDC47 CCDC88C CCNI CCNK CCNY CD1A CD200R1 CD248 CDC40 CDCA5 CDK14 CDRT15 CES2 CFAP298 CGB3 CHMP2A CHMP4B CLEC16A CLN5 CMSS1 CNBP CNMD CNOT10 CNOT6L COLGALT1 COPS9 COQ5 CORO1B CORO7 COXFA4L3 CREB3L4 CRELD1 CRTC2 CRYGS CSNK1G2 CSNK1G3 CTNNBL1 CTSC CXCL2 CXCL3 CXCR4 CYP2A7 CYP2J2 DAP3 DAZAP2 DDX18 DDX59 DENND1B DESI2 DHRS12 DLEC1 DOCK1 DOCK11 DRC10 DUSP1 DUSP4 DUSP8 DVL2 DYNLT2B E2F4 ECHDC1 ECRG4 EDC3 EDEM3 EEA1 EEF1A1 EGLN1 EIF2AK1 ELF1 EML4 EMP1 ENC1 EPC1 ERCC6L2 ERGIC2 ERN2 ERRFI1 EVL EXOC4 EXOSC4 EZR FAM124A FAM76B FAM89B FBLN5 FBXO4 FKBP5 FN3K FNTA FOXC2 FPGS FSTL1 FYRD1 GAA GCC1 GCNA GDI1 GIMAP8 GLUL GOLGA2 GPR65 GPRIN1 GRK2 GRM6 GRSF1 GTF2H1 GTF3C4 GTF3C5 HAL HDHD5 HGH1 HIBCH HINT2 HP1BP3 HPF1 HS1BP3 HSP90B1 ICA1L IFITM10 IFT88 IL17RD IL19 IL1B ING3 INPP5D INTS1 INTS15 INTS8 IPO9 ISY1 IWS1 JMJD1C KCNK5 KCNMA1 KCNQ3 KHDC4 KLF15 KLHDC4 KRT10 KRT2 KRTAP17-1 KRTAP2-3 KYAT1 LCOR LENG1 LNPEP LRPPRC LRRN3 LSM14B LYAR LYPD3 LYPLA2 LYRM7 MAP2K2 MAP3K11 MAP3K2 MAP3K3 MAP3K8 MAP6D1 MAX MBD2 MCF2L MCM3 MED23 METTL3 MFSD8 MOB3A MRNIP MRPL24 MRPL41 MSH2 MSI2 MT1H MTNAP1 MXD1 MYB MYL3 MYO9A N4BP2 NAA15 NAA60 NCBP2 NDUFA2 NEFH NHLRC4 NICN1 NKX3-1 NOG NOM1 NPY5R NRBF2 NRCAM NSD2 NSUN5 NUCKS1 NUP133 OAZ1 OCIAD1 OMA1 ORMDL3 OSGEPL1 OSR2 OTUD1 OXR1 PACS2 PAFAH1B3 PAIP2B PAQR8 PARL PARVB PAX8 PCBD2 PDCD11 PEX11B PGLYRP4 PGP PGPEP1 PHC3 PILRB PIP5K1C PLEKHG2 PNPT1 POLR2H POLR3E POLRMT POU2F1 PPIE PPIL4 PPP1R3B PPP1R3F PPP2R2D PPTC7 PREPL PRKACA PROM2 PRPF40A PSPC1 PTCD2 PTGFRN RAB11FIP1 RAB26 RAB8B RAD51D RAD54B RALGPS2 RASA4 RASAL3 RASSF3 RASSF7 RBM33 RBM47 RBM8A REEP4 REL RELA REPIN1 RESF1 RFC4 RGS16 RIMBP3 RIMS3 RIOX2 RIPOR1 RMDN2 RMND5B RNASEH2B RNF26 RNF6 RNPEPL1 RO60 RP9 RPL31 RPL37 RPRD1B RPS6 RPS6KB2 RRP1 RSPO1 RSPRY1 SALL2 SAMD1 SAMD8 SCLY SDK2 SDR39U1 SEC14L5 SEC22C SELENOI SEMA3F SEMA5B SESN3 SF3A2 SFN SFR1 SIRT5 SIRT6 SIVA1 SLC16A2 SLC25A11 SLC25A12 SLC35D2 SLC38A7 SLC4A10 SLC7A5 SLF2 SMIM15 SMPD1 SNX5 SOCS4 SOX4 SPAG16 SPRY1 SPRY4 SPTLC1 SRSF1 SRSF3 SS18 SSB SSBP3 SSC5D SSH2 SSR1 SSTR4 ST8SIA4 STK26 STX16 SUPT20H TBC1D10B TBC1D22A TBL1XR1 TBX6 TCAF2 TDP1 TECPR1 TENT5C TFCP2 THAP8 THBD THEM6 TIAM1 TIMM21 TIPE2 TLE4 TM9SF3 TMC8 TMCO6 TMEM117 TMEM151B TMEM161A TMEM184A TMEM218 TMEM272 TMEM70 TMPRSS11D TMSB4X TNFRSF10B TNKS2 TNRC6A TNRC6B TNS1 TRPV1 TSEN2 TTLL4 TUG1 TYW5 UBASH3B UBE2D4 UBE2G2 UBE2J1 UFL1 UFSP2 ULK4 USF3 USP9X UTP23 VAMP2 VPS37D VPS41 VSIG1 VSX1 WASHC4 WDR20 WNK2 WNT5B WNT6 WWOX ZBTB21 ZDHHC20 ZFAND5 ZFP42 ZFTRAF1 ZKSCAN1 ZMIZ2 ZMYM1 ZNF117 ZNF124 ZNF215 ZNF224 ZNF229 ZNF234 ZNF274 ZNF275 ZNF30 ZNF302 ZNF316 ZNF397 ZNF444 ZNF48 ZNF607 ZNF610 ZNF652 ZNF782 ZNF789 ZRANB2
Column: 44342_2024_4_MOESM4_ESM.xlsx-Table_S3-T1D

Genes (30): ACTB ANXA1 AP3D1 ARF3 ARHGAP17 ATP5PF BRD4 CASP2 COMMD10 DNAAF5 ESYT1 EXOSC1 GMDS HINT3 IFT25 IL32 INPP5F KLF2 MAP4 MFNG NDUFB2 PCBP1 PHF20L1 PPP4C QSOX2 RAC2 RPA3 SEC11A SLC8A1 STK38
Column: 44342_2024_4_MOESM4_ESM.xlsx-Table_S3-RA_MS

Genes (26): ANKRD22 ATP6V0E1 C6orf136 CCDC92 CDC37 CHAC2 CHMP5 FAM43A GLRX IL2RB KLF13 MAN1A1 MXD4 NEXN PRKCH RNASE2 RPA1 SOX13 SRGN SUB1 TNFSF10 TRIM51 TSHZ1 WDR59 XRCC6 ZCCHC14
Column: 44342_2024_4_MOESM4_ESM.xlsx-Table_S3-RA_SLE

Genes (23): ANXA3 CCR7 CKS2 ETS1 FBXO21 HK3 HNRNPD IL2RG LHFPL2 LRPAP1 LSM6 MAGED1 MED7 PGLYRP1 PUM1 S100A12 SRPK1 SUGP2 TLR5 TXN U2AF2 UVRAG ZBED1
Column: 44342_2024_4_MOESM4_ESM.xlsx-Table_S3-RA_CD

Genes (26): AKR7A2 ALG13 ARLN B2M CD81 CDIP1 CLEC2D COPS5 FFAR3 HNRNPAB HNRNPH1 HSPA9 IAH1 KCTD5 MCTS1 MIDEAS MLXIP PHACTR4 PSMD9 PUS1 SLC52A2 STK17B TEX261 THAP11 ZC3H4 ZMYND8
Column: 44342_2024_4_MOESM4_ESM.xlsx-Table_S3-RA_T1D

Genes (41): ANKFY1 BCL11A CANX CAV1 CDC42 EHD4 EIF2AK2 EIF4EBP2 FOXP1 HECW1 IFI44 IFI44L IFIT3 IKZF3 IL7 IRF7 ISG15 ITGAX KLRB1 LAMP2 LY6E MAN2B2 MAP1LC3B MAP4K4 NCR3 NONO OAS1 OSBP PDIA4 PGS1 RNF141 RPL32 SIGLEC1 SIGLEC10 SMDT1 SPECC1L STAU1 TANC2 TFDP1 TNFAIP6 TRIM2
Column: 44342_2024_4_MOESM4_ESM.xlsx-Table_S3-MS_SLE

Genes (47): ABLIM3 ADAM9 BANF1 CA2 CD59 CHFR COQ8A CTTN DHX38 EEF1B2 ELF2 FCMR GAPDH GSAP H2BC21 H2BC5 HP IL4R IP6K1 LAMP1 LARP4B LEPROT MACF1 MMD MSL3 NCLN OSM PGD PICALM PRKAR1A RAB7A RPL41 S100A4 SAFB SUZ12 TALDO1 TMEM158 TMF1 TNIP1 TPRKB TSC22D1 TUBB1 UBAP1 UBE2I UPP1 WIPF1 WIPI1
Column: 44342_2024_4_MOESM4_ESM.xlsx-Table_S3-MS_CD

Genes (44): ALYREF APAF1 ARF6 CALR CLASP1 CLEC7A CLTA DHODH DMXL1 DNAJC7 DPP8 FUS G3BP1 GGA1 HNRNPK IGF2R KDELR3 KIF5B MAP3K7 MCM4 MKLN1 MRPL51 NGRN OXCT1 PER2 PPIG PPP3CA PPP4R3A PSMB4 RETREG2 ROCK1 RPL23A RPL39 RPS24 RPUSD3 SPTBN1 SYNRG TASOR TMEM168 TMEM258 TRIB1 UBE4B ULK2 ZC2HC1A
Column: 44342_2024_4_MOESM4_ESM.xlsx-Table_S3-MS_T1D

Genes (38): ADAR ARHGEF9 CCR1 CD160 CD247 CMKLR1 CST7 CYTH4 DSE FCER1G FEZ1 FKBP11 GABARAP GADD45B GARRE1 GNG11 GNLY GSTO1 IFI30 IL7R KIAA1143 KIR2DL4 KLF12 KLRF1 MATK NPRL2 OSBPL10 OSCAR PTGDS REC8 RHOC RNF24 SAR1A SIGLEC5 SNRNP70 SQOR TPM1 UNC93B1
Column: 44342_2024_4_MOESM4_ESM.xlsx-Table_S3-SLE_CD

Genes (11): ABI2 DEFA3 ERAP1 KLRC1 MGLL NT5DC1 RAB1A RTL6 RUSC1 SOCS1 STAT1
Column: 44342_2024_4_MOESM4_ESM.xlsx-Table_S3-SLE_T1D

Genes (18): ADPGK CAT CLK4 ENDOD1 EPOR EWSR1 FLOT2 FOSL1 FTH1 FUT7 HMGB1 OGT PDE7A PFKFB3 PTGS1 RDH11 SLC12A9 SLC38A10
Column: 44342_2024_4_MOESM4_ESM.xlsx-Table_S3-CD_T1D

Genes (10): CD96 CLIC1 CTSW HNRNPDL HNRNPUL1 MCEMP1 NCF4 S100A6 S100A9 SRSF5
Column: 44342_2024_4_MOESM4_ESM.xlsx-Table_S3-RA_SLE_CD

Genes (32): ARF4 ARPC4 CD96 CDKN1C CLIC1 CTSW CYBB EGR1 ENSA F5 FCAR GAS6 GATA2 HNRNPDL HNRNPUL1 LILRA5 MCEMP1 NAMPT NCF4 NFE2 ORC4 PARP10 PHF5A RUNX3 S100A6 S100A8 S100A9 SLC25A37 SMAD7 SRSF5 VPS9D1 YME1L1
Column: 44342_2024_4_MOESM4_ESM.xlsx-32_DEGs-DEGs_expressed_more_than_2_ADs; 44342_2024_4_MOESM9_ESM.xlsx-geneInfo-Pasted

Genes (27): ARF4 ARPC4 CD96 CTSW CYBB EGR1 ENSA F5 GAS6 GATA2 HNRNPDL HNRNPUL1 MCEMP1 NAMPT NFE2 ORC4 PARP10 PHF5A RUNX3 S100A6 S100A8 S100A9 SLC25A37 SMAD7 SRSF5 VPS9D1 YME1L1
Column: 44342_2024_4_MOESM9_ESM.xlsx-geneInfo-Ensembl_Gene_ID

Genes (21): ARF4 ARPC4 CDKN1C CTSW CYBB EGR1 F5 FCAR GAS6 HNRNPUL1 ID1 LILRA5 NAMPT NCF4 ORC4 PHF5A RUNX3 S100A8 S100A9 SMAD7 SRSF5
Column: 44342_2024_4_MOESM10_ESM.xlsx-DAVID-Column1

Genes (32): ARPP19 CACYBP CBFB COL1A2 CYBA CYBB EGR1 EP300 FKBP4 HDAC4 HNRNPUL1 MASTL NAMPT NCF1 NCF2 NCF4 NFE2 NMNAT1 NMNAT3 PPP2R2D RUNX3 S100A8 S100A9 S100B SMAD7 SMURF1 SMURF2 SREBF2 SRSF5 VPS9D1 ZFPM1 ZFPM2
Column: 44342_2024_4_MOESM12_ESM.xlsx-genemania-interactions-Gene_1

Genes (33): ARPP19 CACYBP CBFB COL1A2 CYBA CYBB EGR1 ENSA EP300 FKBP4 GATA2 HNRNPDL HNRNPUL1 MCEMP1 NAMPT NCF1 NCF2 NCF4 NFE2 NMNAT3 PHF5A PPP2R2D RUNX3 S100A6 S100A8 S100A9 S100B SMAD7 SMURF1 SMURF2 SRSF5 VPS9D1 ZFPM2
Column: 44342_2024_4_MOESM12_ESM.xlsx-genemania-interactions-Gene_2

Paper: PMC11221123 (part 3 of 3)
